Paper: PMC9196064
Gene lists read by software from the paper's tables and supplementary files (Rummagene). Names were converted to human gene symbols, whatever the organism studied; row order is not kept.

Column: cbm-19-573.nxml--CSN_subunit
Caption: **Table 1**  Roles of CSN subunits in human cancersCSN1CSN2CSN3CSN4Jab1/CSN5CSN6CSN7ACSN7BCSN8
Genes (7): COPS7A, COPS7B, CSN2, COPS6, COPS8, CSN3, COPS4
